Paper: PMC2814538
Gene lists read by software from the paper's tables and supplementary files (Rummagene). Names were converted to human gene symbols, whatever the organism studied; row order is not kept.

Column: v1.xml-Table_3-Unnamed_0
Genes (6): IL15, IL2, IL4, IL7, IL9, TSLP
